Paper: PMC11176760
Source: Rummagene, which extracts columns of genes from supplementary tables. Genes are given as human symbols even where the study used another organism, and not in the table's order.

Column: main.nxml-Table_1-Function_Number; main.nxml-Table_3-Unnamed_0
Genes (10): ATP5PF F10 F11 F12 F2 F3 F5 F7 F8 F9
